Paper: PMC3510657
Source: Rummagene, which extracts columns of genes from supplementary tables. Genes are given as human symbols even where the study used another organism, and not in the table's order.

Column: v1.xml-Table_1-Symbol
Genes (9): ESR1 S100A6 MYC CRK IL24 PHLDA2 XRCC6 BCL2 APBB2
